Source: Rummagene, which extracts columns of genes from supplementary tables. Genes are given as human symbols even where the study used another organism, and not in the table's order.

Genes (471): ABCA1, ABCA10, ABCA6, ABCA9, ABCC2, ACOT12, ADAM20, ADAM8, ADAMTS17, ADAMTS9, ADORA2B, ADPRHL1, AGBL2, AGER, AHNAK2, AHRR, AIFM3, AK1, AK4, ALDH3B2, ALDH8A1, ALPK3, AMDHD2, AMHR2, AMY2B, ANKRD23, AOC2, AOC3, AP5Z1, APBB1, APC2, ARAP1, ARHGAP30, ARHGEF2, ARL9, ATP2A1, ATP7B, ATP8B3, AVIL, B4GALNT1, BAAT, BDH2, BHLHA15, BNIP3, BNIPL, BRWD3, C17orf107, C18orf32, C19orf18, C19orf38, C1QTNF9, C1orf162, C20orf204, C2orf92, C3orf62, C4A, C5AR1, C8G, CA9, CACNA1B, CACNB4, CARMIL2, CASP14, CATSPER4, CATSPERB, CAV1, CAVIN4, CCDC138, CCDC17, CCDC28B, CCDC62, CCDC83, CCDC89, CCNP, CD101, CD226, CDHR3, CDK5R1, CDKL2, CDKL4, CDKN2D, CDON, CEL, CENPP, CERS3, CETP, CFAP141, CFAP251, CFAP70, CHD2, CHRNA10, CILP, CILP2, CLDN11, CLDN15, CLEC18B, CLGN, CNIH2, CNTF, COCH, COL11A2, COL20A1, COL7A1, COX16, COX19, CPNE9, CPT1C, CSKMT, CSMD3, CSRP2, CYP2D7, CYP4V2, DCAF4L1, DCLK1, DDIT3, DDN, DGKI, DHX58, DLG4, DMGDH, DNAH1, DNAH10, DNAH12, DNAH17, DND1, DNHD1, DOK3, DPM3, DQX1, DRICH1, DUS4L-BCAP29, ECI2, ECM1, EFCAB8, EGF, EGLN3, ENG, EPHX3, EPOP, ERC2, ERICH5, ERVW-1, ESS2, F2RL1, FAM131A, FAM194C, FAM209A, FAM209B, FBLN5, FBXW10, FBXW10B, FDPS, FERMT3, FGF18, FITM1, FKBP11, FLACC1, FLOT1, FMNL2, FOXD4, FOXD4L1, FRK, FRZB, GARIN1A, GARIN2, GARIN4, GCAT, GCNA, GDF9, GEM, GFER, GFPT2, GNAT1, GNB1L, GNRH1, GOLT1A, GP5, GPBAR1, GPHRB, GPR161, GPR37L1, GPR75, GPRASP1, GPT, GPX1, GRIK3, GRIN2C, GRM2, H2AC6, H2BC26, H3C10, H4C14, H4C8, HCLS1, HDC, HGFAC, HK3, HLA-DMA, HOXA2, HOXA9, HPX, HRK, HS3ST5, HSD11B1L, HSF5, HSP90AA1, HSPA1B, HSPA8, IFFO1, IFITM10, IGFBP3, IL20RB, IMPG2, INPP5E, IQCN, ISG20, ITGA10, ITGA2B, ITGA9, ITGB7, IZUMO1, JAK3, JAML, JDP2, KCNAB3, KCND1, KCNE4, KCNJ14, KDM8, KLHL3, KLHL41, KRT13, KRT15, LAG3, LAMB1, LAMB4, LASP1NB, LAT2, LCT, LDHA, LGALS4, LINGO4, LMOD3, LRGUK, LRIT3, LRP1, LRP12, LRP4, LRP8, LRRC37A3, LRRN4CL, LSMEM1, LSMEM2, MAMDC4, MAP2K6, MAP7D2, MAPK11, MBD6, MC1R, MED26, METRN, MEX3A, MINAR2, MME, MPP4, MRLN, MROH6, MSANTD1, MSH4, MSMB, MSS51, MT2A, MTG2, MUC16, MYBPHL, MYH3, MYO1A, MYO1G, MYO7A, MYOCOS, N4BP2L1, N4BP3, NABP1, NAIP, NBPF12, NBPF20, NCCRP1, NCR3LG1, NDRG1, NDRG2, NDUFA13, NEB, NECAB2, NEK9, NES, NEXN, NFE2L3, NMB, NOXRED1, NPAS1, NPEPL1, NPR2, NR2E3, NUBP2, OAS2, OIT3, OLFML3, OTOA, OVCH1, PAG1, PARD3B, PARD6G, PCK2, PCYT2, PDE2A, PDGFRL, PDK1, PDRG1, PDZK1, PDZRN3, PFKFB4, PHLDB1, PHYHD1, PIP5KL1, PKD1L1, PKN3, PLAC8L1, PLIN1, PNLDC1, PNPLA7, POMT1, POPDC2, PPP1R3F, PPP2R3A, PRDM14, PRKD3, PRLH, PRRG1, PSEN2, PTCD1, PYGM, QRICH2, RAB3B, RAB44, RAB8B, RAPSN, RASGRP2, RASIP1, RASL10A, RASSF2, REC8, REEP2, RENBP, REP15, RGS6, RIIAD1, RILP, RIMS2, ROPN1L, RORA, RPS6KA2, RRH, RSPH10B, RSPH10B2, RSPH9, SACK1E, SACK1F, SACS, SCARF1, SCIN, SELPLG, SERPINC1, SH2D5, SHISA2, SIM1, SLA2, SLC10A5, SLC13A3, SLC22A1, SLC22A13, SLC22A14, SLC25A2, SLC25A34, SLC2A5, SLC38A12, SLC39A2, SLC43A2, SLC45A2, SLC45A3, SLC5A11, SLC6A3, SLC7A9, SLFNL1, SNORC, SNX22, SOX15, SPACDR, SPMIP10, SPOCK2, SPON2, SPTBN5, SPX, ST6GALNAC4, STAC3, STC1, STPG4, SV2A, SYNM, TAGLN, TAS2R30, TAS2R5, TAT, TBR1, TBX19, TBX4, TCHH, TCHHL1, TDRD12, TERB1, TEX29, TG, TGM1, THAP3, THSD1, TIAM2, TLCD2, TLL2, TLR2, TMCO2, TMED6, TMEM151A, TMEM236, TMEM25, TMEM81, TMEM88, TMOD4, TNNT2, TNXB, TOR4A, TP53AIP1, TP53I3, TRAPPC5, TRPV1, TSPOAP1, TTLL10, TTYH2, TVP23C, UBAP1L, UCP3, UGT2B15, UNC13D, USP50, VASH2, VSIG1, VWA3A, VWCE, WDR90, WDR97, WWOX, YJEFN3, ZC3H10, ZDHHC11, ZNF426, ZNF483, ZNF485, ZNF513, ZNF547, ZNF598, ZNF599, ZNF763, ZNF879
Column: 41419_2025_7423_MOESM5_ESM.xlsx-EPB41L4A_AS1_Vs_NC-Gene

Genes (825): A2ML1, AARS1, ABCA6, ABCA9, ABCB1, ABCB6, ABCC2, ABCC3, ABCG2, ACADS, ACER2, ACSL1, ACSL4, ACTA2, ACVR1C, ADAM2, ADAMTS17, ADAMTS9, ADD3, ADGRE5, ADM, ADM2, ADORA2B, AGBL2, AHNAK2, AIFM3, AK1, AK4, AKR1C1, ALDH1L2, ALDH8A1, ALPK3, AMOTL2, AMPD3, AMY2B, ANK1, ANK2, ANKRD23, ANKRD34B, ANKRD35, ANXA8, AP5Z1, APAF1, APOBEC3H, APOD, APOL2, ARAP1, AREG, ARHGAP30, ARHGAP8, ARHGEF2, ARMCX2, ASB9, ASCL1, ASNS, ASS1, ASTN2, ATF3, ATF6, ATOSB, ATP2B4, ATP2C2, ATP6V0A4, ATP7B, ATP8B3, AUNIP, AVIL, B4GALNT1, BAALC, BAAT, BBS9, BCO1, BCORL1, BEX2, BHLHA15, BMPR1B, BNIP3, BRWD1, BRWD3, BTG2, BTN2A2, C17orf107, C17orf67, C19orf38, C1QTNF9, C1orf35, C20orf204, C21orf58, C3orf80, C5, C8orf33, CA9, CAB39L, CACNA1B, CACNB2, CACNB4, CALCRL, CAPN13, CAPN8, CARD9, CARMIL2, CARS1, CASP14, CATSPER2, CATSPER4, CATSPERB, CAV1, CBS, CBX4, CCDC106, CCDC138, CCDC17, CCDC62, CCDC83, CD101, CD44, CDC45, CDH24, CDH3, CDHR3, CDKL2, CDKL4, CDKN1A, CDKN2A, CDKN2D, CEBPB, CEBPG, CENPM, CFAP263, CFAP44, CFAP70, CHAC1, CHAC2, CHCHD3, CHD5, CHRNA10, CILP2, CLCA2, CLCN4, CLEC18A, CLEC3A, CLGN, CLIC4, CLSTN2, CLSTN3, CNTF, COL17A1, COL20A1, COL21A1, COL6A3, COXFA4L2, CPAMD8, CPNE9, CPT1C, CRAT, CRELD1, CSGALNACT1, CSKMT, CSMD3, CSRP2, CTH, CTHRC1, CTNNAL1, CTNND2, CXCL17, CXCR4, CXXC4, CYFIP2, CYP1A1, CYP2D7, CYP3A5, CYP4B1, DAB2, DCAF4L1, DCAF6, DDIT3, DDIT4L, DDN, DEPDC4, DEPTOR, DGKA, DGKI, DHRS2, DHX58, DIPK2A, DISC1, DMGDH, DNAH10, DNAH11, DNAH17, DNAI4, DNAJA1, DNAJC12, DNAJC18, DND1, DNHD1, DOK7, DRAXIN, DTX4, DUS3L, DUSP19, DUSP6, E2F1, ECI2, ECM1, EDA2R, EFCAB10, EFCAB6, EFCAB8, EGF, EGLN3, EIF3M, EIF4EBP1, ELF5, ENTPD1, EPHA3, EPHX3, ERBB4, ERO1B, ESAM, ESS2, ETV5, EXOSC5, F3, FAAP100, FADS2, FAM117A, FAM13A, FAM162A, FAM167A, FAM194C, FAM24B, FAS, FAT1, FBXO43, FBXW10, FBXW10B, FDXR, FERMT3, FGF18, FGFR3, FLOT1, FMNL2, FOS, FOSB, FOXD4L1, FOXO3B, FRK, FSIP2, FZD2, GAD1, GALNT13, GALNT6, GARIN1A, GARIN4, GARS1, GBE1, GBP2, GBP3, GCAT, GCNA, GDF9, GDPD5, GEM, GID4, GINS2, GLS2, GNA14, GNAT1, GP5, GPER1, GPHRB, GPNMB, GPR155, GPR161, GPR37L1, GPR87, GPRIN3, GPT, GPT2, GPX1, GPX8, GRAMD1C, GREP1, GRHL3, GRIK3, GRM2, GSTA4, GTPBP2, GUCA1B, GYS1, H1-10, H1-2, H1-4, H2AC13, H2AC16, H2AC20, H2AC21, H2AC25, H2AC6, H2AC8, H2AZ1, H2BC10, H2BC11, H2BC12, H2BC13, H2BC14, H2BC15, H2BC17, H2BC18, H2BC26, H2BC3, H2BC4, H2BC5, H2BC6, H2BC7, H2BC8, H2BC9, H3C10, H3C12, H3C2, H3C7, H3C8, H4C11, H4C12, H4C14, H4C2, H4C3, H4C5, H4C6, H4C8, HAMP, HAUS5, HBEGF, HCLS1, HES2, HGH1, HIRIP3, HNRNPA1L2, HOXA13, HPDL, HRK, HS6ST3, HSD11B1L, HSF5, HSP90AA1, HSP90AB1, HSPA1A, HSPA1B, HSPA8, IARS1, IDI1, IER5L, IFFO1, IFITM10, IGFBP3, IGFBP5, IGSF10, IGSF9, IKBIP, IL20RB, IMPG2, INHA, INHBE, INPP5D, INPP5E, INSIG1, INSIG2, IPMK, IRF6, ITGA10, ITGA2B, ITGA9, ITGB5, ITGB7, ITPRID1, IZUMO1, JAG1, JAK3, JAML, JDP2, JUN, KBTBD3, KCNAB3, KCNIP3, KCNJ14, KCNJ8, KCNN4, KIAA0319, KIAA0513, KIAA1217, KIAA1586, KIF21B, KIF3C, KIF5C, KLF6, KLK11, KLLN, KRT13, KRT15, KRT23, KRT83, L3MBTL3, LAMB1, LAMB3, LAMB4, LAT2, LBHD1, LCA5, LCT, LDHA, LGALS4, LGR4, LHPP, LHX6, LIFR, LIMK1, LMOD3, LONP1, LPAR6, LRATD1, LRGUK, LRP1, LRP12, LRP4, LRRC37A3, LRRN4CL, LSMEM2, LXN, LY6D, LYN, LZTFL1, LZTS2, MAF, MAGOHB, MALRD1, MAOA, MAOB, MAP3K12, MAP3K14, MAP3K8, MAP4K4, MAP7D2, MAPK10, MARCKSL1, MARS1, MBP, MCM2, MCM5, MCM7, MCPH1, MDM2, MERTK, MEX3A, MEX3B, MID1IP1, MINAR2, MLLT11, MMP16, MNS1, MOB3C, MOCOS, MPP4, MROH6, MSANTD1, MSH4, MSMB, MSMO1, MSS51, MT-ATP8, MT-ND1, MT-ND5, MT2A, MTCP1, MTHFD1L, MTHFD2, MUC19, MVB12B, MXD3, MYH3, MYO1A, MYO1D, MYOCOS, MYRFL, N4BP2L1, NABP1, NAIP, NBL1, NCALD, NCAPH2, NCR3LG1, NDRG1, NDRG2, NDUFA13, NEB, NECAB2, NEIL2, NEK10, NEK9, NES, NFATC4, NFE2L3, NGEF, NHSL2, NIBAN1, NMD3, NOL4L, NPIPA1, NPM3, NPY1R, NR2E3, NR6A1, NRCAM, NREP, NRK, NRM, NSMCE2, NT5E, NUAK1, NUDT1, NXPE3, NYNRIN, OLFML3, OR10D3, OR2B6, ORC6, OSBPL6, OTOGL, OTUB2, OTULINL, OVCH1, P2RX2, P2RY6, P4HA2, PABPC1L, PABPC4L, PALM3, PAM, PAQR4, PARD3B, PARP8, PCDH9, PCDHB8, PCDHGA12, PCK2, PDE2A, PDGFRL, PDK1, PDZRN3, PFKFB3, PFKFB4, PGCKA1, PGM2L1, PHGDH, PIK3C2G, PIP5KL1, PKD1L1, PKMYT1, PKN3, PLA2R1, PLAC8L1, PLAU, PLCH1, PLEKHA2, PLEKHB1, PLEKHG1, PLEKHS1, PLIN1, PLIN2, PLXNA2, PLXNA4, PNLDC1, PNPLA7, POLD1, POTEJ, POU2F3, PPFIA2, PPFIA4, PPM1E, PPP1R15A, PPP1R3C, PPP2R3A, PRICKLE2, PRKX, PROCR, PROM2, PROSER2, PRRG1, PRUNE2, PSMC3IP, PSPH, PTPN22, PTPRH, PTPRQ, PXMP2, PYCR1, PYGB, PYGM, PZP, QKI, QPRT, QRICH2, RAB36, RAB37, RAB39B, RAB3B, RAB44, RAB6B, RAB8B, RASSF2, RBCK1, REEP2, REG4, REP15, RET, RFC2, RGS16, RIBC1, RILP, RIMKLA, RIN2, RNF183, ROPN1L, RPGRIP1, RPS19BP1, RRH, RSL24D1, RSPH10B2, RTKN, RTL5, SACK1E, SALL2, SALL4, SAMD12, SARS1, SCARA5, SCARF1, SCIN, SEC14L5, SELL, SEMA3D, SEMA6A, SERHL2, SERPINA1, SERPINB5, SERPINE2, SERPINF1, SESN1, SESN3, SGCG, SH2D5, SH3KBP1, SHMT2, SIL1, SKA1, SLC10A5, SLC12A4, SLC17A5, SLC1A1, SLC1A4, SLC1A5, SLC22A1, SLC22A14, SLC25A37, SLC25A45, SLC2A5, SLC38A12, SLC3A2, SLC41A1, SLC43A1, SLC45A3, SLC4A10, SLC52A3, SLC5A11, SLC6A3, SLC6A6, SLC6A9, SLC7A1, SLC7A11, SLC7A5, SLC7A8, SLC7A9, SLC9A4, SLCO3A1, SLFNL1, SLIT2, SMIM10L2A, SND1, SNORC, SNX24, SORCS1, SOX15, SOX6, SPAG4, SPATA18, SPATA20, SPC24, SPC25, SPIRE2, SPON2, SPTBN2, SPTBN5, SQLE, ST6GALNAC4, STARD5, STC1, STEAP2, STEAP3, STON2, STPG4, STXBP1, SUN2, SV2A, SYNC, SYNE3, SYNGAP1, SYT1, TAGLN, TAP1, TARS1, TBC1D16, TBC1D8B, TBCK, TBR1, TBX4, TCF19, TCHH, TDRD12, TEDC2, TENM3, TET1, TEX14, TFF1, TG, TGFB2, TGFB3, TIGAR, TIMM23B, TIMM44, TK1, TLE3, TLE4, TLL2, TMCO2, TMEM170B, TMEM222, TMEM229B, TMEM236, TMEM40, TMEM45A, TMEM81, TMEM88, TMOD4, TNFRSF10C, TNFSF10, TNS3, TNXB, TOMM40, TOR4A, TP53I3, TP53INP1, TP53INP2, TRAF5, TRERF1, TRIB2, TRIB3, TRIM2, TRIM36, TRIM38, TRIM62, TRNP1, TRPC6, TRPV4, TSC22D3, TSEN15, TSPAN2, TTC13, TTLL1, TTLL10, TTN, TTYH2, TUBA4A, TUBE1, TVP23C, UBXN11, UGT2B15, ULBP1, UNC5B, UNC5C, VASH2, VEGFA, VEPH1, VSIG1, VWA3A, WARS1, WASF1, WBP1, WDR90, WHRN, WIPF1, WNT2B, XG, XPOT, XRCC2, YARS1, YIPF4, YJEFN3, YOD1, ZDHHC11, ZMAT3, ZMYND10, ZNF213, ZNF219, ZNF337, ZNF462, ZNF483, ZNF513, ZNF547, ZNF598, ZNF607, ZNF790, ZNF804A, ZNF827, ZNF879, ZSCAN12
Column: 41419_2025_7423_MOESM5_ESM.xlsx-PVT1_Vs_NC-Gene

Genes (187): ABCA6, ABCA9, AGBL2, AIFM3, AK1, ALDH8A1, ALPK3, AMY2B, ANKRD23, AP5Z1, ARAP1, ARHGAP30, ARHGEF2, ATP8B3, AVIL, BAAT, BHLHA15, C17orf107, C19orf38, C1QTNF9, C20orf204, CACNA1B, CACNB4, CARMIL2, CASP14, CATSPER4, CCDC138, CCDC17, CCDC62, CD101, CDKL2, CDKL4, CFAP70, CHRNA10, CILP2, CLGN, CNTF, COL20A1, CPNE9, CPT1C, CSKMT, CSMD3, CSRP2, CYP2D7, DCAF4L1, DDN, DGKI, DHX58, DNAH10, DNAH17, DND1, DNHD1, ECM1, EFCAB8, EPHX3, ESS2, FAM194C, FBXW10, FBXW10B, FERMT3, FGF18, FLOT1, FOXD4L1, GARIN1A, GARIN4, GCAT, GCNA, GDF9, GEM, GNAT1, GP5, GPHRB, GPT, GPX1, GRM2, HCLS1, HSD11B1L, HSF5, IFFO1, IFITM10, IL20RB, IMPG2, INPP5E, ITGA10, ITGA2B, ITGA9, ITGB7, IZUMO1, JAML, JDP2, KCNAB3, KCNJ14, KRT13, KRT15, LAMB1, LAMB4, LAT2, LCT, LGALS4, LMOD3, LRGUK, LRRC37A3, LRRN4CL, LSMEM2, MAP7D2, MINAR2, MPP4, MROH6, MSANTD1, MSH4, MSS51, MT2A, MYH3, MYO1A, MYOCOS, N4BP2L1, NAIP, NDRG1, NDUFA13, NEB, NECAB2, NEK9, NES, NR2E3, OLFML3, OVCH1, PDE2A, PDGFRL, PFKFB4, PIP5KL1, PKD1L1, PKN3, PLAC8L1, PLIN1, PNLDC1, PYGM, QRICH2, RAB44, REEP2, REP15, RILP, ROPN1L, RRH, RSPH10B2, SACK1E, SCARF1, SCIN, SH2D5, SLC22A1, SLC22A14, SLC2A5, SLC38A12, SLC45A3, SLC5A11, SLC6A3, SLC7A9, SLFNL1, SNORC, SOX15, SPON2, SPTBN5, ST6GALNAC4, STPG4, SV2A, TAGLN, TBR1, TBX4, TCHH, TDRD12, TG, TLL2, TMCO2, TMEM236, TMEM81, TMEM88, TMOD4, TNXB, TOR4A, TTLL10, TTYH2, VSIG1, VWA3A, WDR90, YJEFN3, ZDHHC11, ZNF513, ZNF547
Column: 41419_2025_7423_MOESM6_ESM.xlsx-304_Common_DE_silncRNA-Genes

Genes (74): ABCA6, ABCA9, ALPK3, ANKRD23, AP5Z1, BHLHA15, C17orf107, C19orf38, C1QTNF9, C20orf204, CACNB4, CARMIL2, CASP14, CCDC17, CCDC62, CD101, CDKL4, CFAP70, CILP2, CPNE9, CPT1C, CSMD3, CSRP2, DGKI, DNAH17, ECM1, EFCAB8, EPHX3, FAM194C, FBXW10, FERMT3, GEM, GNAT1, GRM2, HSF5, IFFO1, ITGA9, KRT13, LAMB1, LAMB4, LMOD3, LRGUK, MINAR2, MSANTD1, MYOCOS, NDRG1, NEB, NECAB2, NEK9, NES, NR2E3, OLFML3, PDE2A, PDGFRL, PIP5KL1, PKN3, PLAC8L1, PLIN1, QRICH2, RAB44, REP15, ROPN1L, SACK1E, SLC45A3, SLC7A9, ST6GALNAC4, STPG4, TBX4, TCHH, TLL2, TMEM236, TMOD4, TTYH2, ZDHHC11
Column: 41419_2025_7423_MOESM6_ESM.xlsx-Common_86_ERα_bs-Genes

Genes (676): ABCA10, ABCA6, ABCG2, ACER2, ACOT11, ACP3, ADAMTS17, ADAMTS7, ADCY7, ADGRE5, ADGRF4, ADM, ADM2, AFAP1, AFF3, AGBL2, AGR3, AHNAK2, AIFM3, AK1, AKR1C1, ALDH3B1, ALDH3B2, ALDH8A1, ALDOC, ALOX12B, ALPK3, ALS2CL, AMHR2, AMY2B, ANK1, ANKRA2, ANKRD23, ANKRD24, ANO10, APC2, APH1B, APLP1, AQP3, ARAP1, ARHGAP29, ARHGAP30, ARHGEF2, ARHGEF37, ARL15, ARL4C, ARMCX4, ASB9, ASGR1, ASPH, ATF6, ATOSB, ATP2A1, ATP6V0A4, ATP8B3, AVIL, B3GALT4, B3GNT5, BABAM2, BAIAP3, BBS9, BCO1, BET1, BHLHA15, BMF, BMP1, BMP8A, BMPR1B, BRWD1, BRWD3, BSCL2, BTBD16, BTBD19, BTG2, C14orf132, C18orf32, C19orf38, C1QTNF9, C1orf162, C20orf204, C5, CA2, CA8, CACNA1B, CACNB4, CALCOCO1, CAPG, CAPN8, CAPS, CARD9, CARMIL2, CATSPER4, CCDC106, CCDC116, CCDC138, CCDC159, CCDC17, CCDC28B, CCDC6, CCDC89, CCSER1, CD226, CDC5L, CDCA7, CDH24, CDH3, CDIP1, CDK14, CDK5R1, CDKAL1, CDKL2, CDKL4, CDKN1A, CEACAM1, CEL, CELSR3, CENPM, CEP89, CERS3, CETP, CFAP141, CFAP251, CFAP44, CFAP70, CFAP74, CHAF1B, CHCHD3, CHD2, CHD5, CLCA2, CLDN11, CLSTN2, CLSTN3, CNIH2, COL12A1, COL17A1, COL1A1, COL20A1, COL3A1, COL5A2, COL6A3, COL9A3, CPAMD8, CPNE4, CPNE9, CPT1C, CRAT, CRIM1, CRYBG2, CSF1, CSPG5, CTNND2, CTSH, CXCL12, CXXC4, CYB5D1, CYFIP1, CYFIP2, CYP1A1, CYP26C1, CYP2D7, DAPK3, DCAF4L1, DCPH1, DCST1, DDN, DEF8, DENND2C, DGKA, DGKI, DHRS2, DHX58, DLG4, DNAH10, DNAI4, DNAJC4, DNHD1, DOCK10, DRAXIN, DSEL, DTX4, DYSF, ECI2, EDA2R, EEF2KMT, EFCAB8, EFNA2, EIF3M, ELL2, ELP2, ENG, ENTPD1, EOGT, EPAS1, EPHX3, ERBB4, ERC2, ERVW-1, ESPNL, ESR1, ETV4, EXOC4, EXOC6B, FADS2, FAM111B, FAM131A, FAM180B, FAM194C, FAM209A, FAM241A, FAS, FAT1, FBLN5, FBXL17, FBXL22, FBXW10B, FBXW8, FDXR, FGF13, FGF18, FLNA, FLOT1, FNDC3B, FOCAD, FOSL1, FOXO3B, FURIN, FUT8, FXYD3, GADD45A, GARIN2, GARIN4, GAS6, GBP2, GCAT, GCNA, GDPD1, GFRA1, GID4, GIPC3, GLRA3, GLS2, GMDS, GNA14, GNAT1, GNB5, GP5, GPBAR1, GPC6, GPER1, GPR137C, GPR37L1, GPR87, GREP1, GRHL3, GRIN2C, GRM2, GSTO1, H1-0, H1-2, H1-3, H1-4, H1-5, H2AC11, H2AC12, H2AC14, H2AC4, H2AC8, H2AJ, H2BC10, H2BC13, H2BC14, H2BC18, H2BC21, H2BC3, H2BC8, H2BC9, H3C10, H3C11, H3C12, H3C2, H3C3, H3C7, H3C8, H4C3, H4C8, HASPIN, HCLS1, HDC, HECW2, HERC1, HLA-DQB1, HMOX1, HS6ST3, HSCB, HSD11B1L, HSD17B8, HSF5, HSPA5, ID3, IER5L, IFFO1, IFITM10, IGF2BP1, IGSF9, IL17RB, IL20RB, IL4I1, IMPG2, INKA2, INPP1, INPP5D, INPP5E, INSYN2A, IQCC, IRS2, ISG20, ITGA10, ITGA2B, ITGA9, ITGB5, ITGB7, JAML, JAZF1, KAT6B, KCNH3, KCNIP3, KCNK7, KCNN4, KCNQ4, KCTD3, KDM6B, KIAA0513, KIAA1217, KIFC3, KLHDC7A, KLHL29, KLK6, KLLN, KRT13, KRT15, KSR1, LAMB4, LAT2, LCT, LDLRAD4, LETM1, LGALS4, LGALSL, LIF, LIN37, LMOD3, LMTK1, LPP, LRGUK, LRIT3, LRP1, LRP1B, LRRC4, LRRC69, LRRC8B, LRRK1, LRRN4CL, LSMEM2, LTBP1, LY6D, MACROD2, MAGI1, MAML3, MAP3K12, MAP4, MAP7D2, MAP9, MARCHF8, MB, MCAT, MCM5, MCM6, MCPH1, MDC1, MDM2, ME1, MED13, MFSD6, MGMT, MIMS1, MINAR2, MOB3A, MOB3C, MOCOS, MPP4, MPPED2, MPRIP, MRLN, MSANTD1, MSI2, MSRA, MTCP1, MUC19, MUC20, MVB12B, MYBPHL, MYCBP2, MYH3, MYO16, MYO1A, MYO1D, MYOCOS, N4BP2L1, NAALADL2, NARS2, NCAM2, NCKAP5, NCKAP5L, NCR3LG1, NDUFA10, NEB, NEBL, NECAB2, NECTIN4, NEK9, NFATC4, NFS1, NHLH1, NHLH2, NHS, NLRC5, NMB, NMD3, NPIPB6, NPM3, NR2E3, NRCAM, NRM, NSMCE2, OLFML3, OR5AU1, OSBPL5, P2RX2, PABPN1L, PALM3, PAPSS2, PAQR7, PARD3B, PARD6A, PCDH7, PCLAF, PDE2A, PDE4A, PDE4C, PDE4D, PDGFRL, PDK4, PDZD4, PEAK1, PEAR1, PELI3, PERM1, PGCKA1, PGM1, PGM2L1, PHLDB1, PHYH, PHYHD1, PIK3C2G, PIP4K2A, PIP5KL1, PITPNM2, PITPNM3, PKD1L1, PKHD1L1, PKN3, PLAAT3, PLAC8L1, PLCB1, PLCG2, PLEKHA2, PLEKHG1, PLK3, PLPP1, PLXDC2, PLXNB3, PNLDC1, PNPLA7, POLG2, POLN, POMT1, PON2, PPM1L, PPP1R27, PPP6R1, PPT2, PRICKLE2, PRIM2, PRLH, PROM2, PRRT2, PTGES3, PTPRK, PTPRN2, PYGM, PZP, QKI, QPRT, QRICH2, RAB39B, RAB3B, RAB44, RAB7A, RAD51B, RANBP3, RASGRP2, RBBP8NL, REEP2, REG4, RGS16, RGS6, RHOT1, RHOU, RILP, RIN2, RNF152, RNF224, ROPN1L, RSPH9, RTL5, RUBCNL, SACK1A, SACK1E, SALL4, SAMD12, SCARF1, SCPEP1, SCUBE2, SDK1, SEPTIN10, SERPINA1, SERPINB5, SERPINE1, SERPINF1, SESN1, SETBP1, SH2D5, SHH, SHISA7, SIL1, SLC12A4, SLC12A5, SLC16A3, SLC17A9, SLC22A13, SLC24A3, SLC25A37, SLC25A45, SLC2A5, SLC31A2, SLC34A3, SLC35F6, SLC38A12, SLC38A8, SLC39A2, SLC39A6, SLC45A3, SLC4A10, SLC4A3, SLC52A1, SLC5A11, SLC6A3, SLC7A11, SLC7A8, SLC7A9, SLCO3A1, SLIT2, SMIM10L2A, SMYD3, SND1, SNORC, SORCS1, SOX15, SP6, SPATA18, SPATA20, SPATA32, SPICE1, SPON2, SPTBN2, SPTBN5, SSH2, ST6GALNAC4, ST6GALNAC6, STC2, STON2, STPG4, STRN3, STX1B, SUSD1, SUSD2, SV2A, SYNCRIP, SYT1, SYT10, TAGLN, TBC1D16, TBC1D4, TBCK, TBR1, TBX4, TCP11L1, TDRD12, TENM3, TG, TGFB2, TGFB3, THAP3, THSD4, TIFA, TIGAR, TIPIN, TLCD2, TLL2, TMBIM1, TMEM145, TMEM184A, TMEM210, TMEM229B, TMEM236, TMEM25, TMOD2, TNFAIP2, TNFRSF10B, TNFRSF10C, TNFRSF4, TNS3, TOMM40, TOR4A, TP53AIP1, TP53I3, TP53INP1, TP53INP2, TPM2, TRAPPC9, TRIM38, TRIO, TSPOAP1, TTC13, TTC27, TTLL10, TTYH2, UGDH, UQCC3, VANGL2, VEGFB, VRK1, VWA3A, VWCE, WBP1, WDR35, WDR76, WWOX, XBP1, XXYLT1, YPEL2, YPEL3, ZBTB47, ZC3H10, ZDHHC11, ZFHX2, ZNF219, ZNF34, ZNF367, ZNF385A, ZNF432, ZNF547, ZNF561, ZNF827, ZNF879
Column: 41419_2025_7423_MOESM8_ESM.xlsx-Nascent_PVT1_Vs_Nascent_NC-Gene

Genes (89): ABCG2, ACER2, ADGRE5, ADM, AHNAK2, ANK1, ASB9, ATOSB, ATP6V0A4, BCO1, BRWD3, BTG2, CDH3, CDKN1A, CLCA2, CLSTN3, COL17A1, CPAMD8, CRAT, CXXC4, CYFIP2, CYP1A1, DGKA, DRAXIN, DTX4, ECI2, EDA2R, ENTPD1, FAS, FAT1, FDXR, FOXO3B, GBP2, GID4, GLS2, GPER1, GPR87, GREP1, GRHL3, IGSF9, INPP5D, KCNIP3, KCNN4, KIAA1217, KLLN, LRP1, LY6D, MAP3K12, MDM2, MOB3C, MUC19, NFATC4, P2RX2, PALM3, PGM2L1, PIK3C2G, PLEKHA2, PLEKHG1, PRICKLE2, PROM2, PZP, QPRT, RAB3B, RGS16, RTL5, SALL4, SERPINA1, SERPINB5, SERPINF1, SESN1, SLC12A4, SLC25A45, SLC7A8, SMIM10L2A, SPATA18, SPTBN2, STON2, TGFB3, TIGAR, TMEM229B, TNFRSF10C, TP53I3, TP53INP1, TP53INP2, TRIM38, WBP1, ZNF219, ZNF827, ZNF879
Column: 41419_2025_7423_MOESM8_ESM.xlsx-common_RNASeq_Upregulated-Gene

Genes (208): ABCA6, ADAMTS17, ADM2, AGBL2, AIFM3, AK1, AKR1C1, ALDH8A1, ALPK3, AMY2B, ANKRD23, ARAP1, ARHGAP30, ARHGEF2, ATF6, ATP8B3, AVIL, BBS9, BHLHA15, BMPR1B, BRWD1, C19orf38, C1QTNF9, C20orf204, C5, CACNA1B, CACNB4, CAPN8, CARD9, CARMIL2, CATSPER4, CCDC106, CCDC138, CCDC17, CDH24, CDKL2, CDKL4, CENPM, CFAP44, CFAP70, CHCHD3, CHD5, CLSTN2, COL20A1, COL6A3, CPNE9, CPT1C, CTNND2, CYP2D7, DCAF4L1, DDN, DGKI, DHRS2, DHX58, DNAH10, DNAI4, DNHD1, EFCAB8, EIF3M, EPHX3, ERBB4, FADS2, FAM194C, FBXW10B, FGF18, FLOT1, GARIN4, GCAT, GCNA, GNA14, GNAT1, GP5, GPR37L1, GRM2, H1-2, H1-4, H2AC8, H2BC10, H2BC13, H2BC14, H2BC18, H2BC3, H2BC8, H2BC9, H3C10, H3C12, H3C2, H3C7, H3C8, H4C3, H4C8, HCLS1, HS6ST3, HSD11B1L, HSF5, IER5L, IFFO1, IFITM10, IL20RB, IMPG2, INPP5E, ITGA10, ITGA2B, ITGA9, ITGB5, ITGB7, JAML, KIAA0513, KRT13, KRT15, LAMB4, LAT2, LCT, LGALS4, LMOD3, LRGUK, LRRN4CL, LSMEM2, MAP7D2, MCM5, MCPH1, MINAR2, MOCOS, MPP4, MSANTD1, MTCP1, MVB12B, MYH3, MYO1A, MYO1D, MYOCOS, N4BP2L1, NCR3LG1, NEB, NECAB2, NEK9, NMD3, NPM3, NR2E3, NRCAM, NRM, NSMCE2, OLFML3, PARD3B, PDE2A, PDGFRL, PGCKA1, PIP5KL1, PKD1L1, PKN3, PLAC8L1, PNLDC1, PNPLA7, PYGM, QKI, QRICH2, RAB44, REEP2, REG4, RILP, RIN2, ROPN1L, SACK1E, SAMD12, SCARF1, SH2D5, SIL1, SLC25A37, SLC2A5, SLC38A12, SLC45A3, SLC4A10, SLC5A11, SLC6A3, SLC7A11, SLC7A9, SLCO3A1, SND1, SNORC, SORCS1, SOX15, SPATA20, SPON2, SPTBN5, ST6GALNAC4, STPG4, SV2A, SYT1, TAGLN, TBC1D16, TBCK, TBR1, TBX4, TDRD12, TENM3, TG, TGFB2, TLL2, TMEM236, TNS3, TOMM40, TOR4A, TTC13, TTLL10, TTYH2, VWA3A, ZDHHC11, ZNF547
Column: 41419_2025_7423_MOESM8_ESM.xlsx-common_RNASeq_Downregulated-Gene

Genes (1195): AARD, AASS, ABCA1, ABCA10, ABCA6, ABCB1, ABCC5, ABCD1, ABCG2, ABHD14A, ABHD17A, ABHD4, ABLIM1, ABLIM3, ABTB1, ACAD11, ACADS, ACADSB, ACBD4, ACHE, ACKR3, ACOT11, ACOX3, ACP3, ACSL1, ACSS1, ACSS3, ADAMTS13, ADCY5, ADGRD1, ADGRL2, ADGRV1, ADRA2C, AFF2, AGRN, AHRR, AIF1L, AJM1, AKAP5, AKR1C3, ALAD, ALDH1A2, ALDH3A1, ALDH3B1, ALDH4A1, ALDH5A1, ALKBH4, ALOX15, ALPK3, AMDHD2, AMH, ANGPTL4, ANKRD24, ANKRD30B, ANKRD34A, ANKRD34B, ANKRD35, ANKRD50, ANOS1, ANTKMT, ANTXR1, APBA1, APCDD1, APLN, APLP1, AQP3, AR, ARFRP1, ARHGAP18, ARHGAP27, ARHGAP4, ARHGAP8, ARHGEF37, ARHGEF38, ARHGEF40, ARID5B, ARMCX2, ARMH1, ARNT2, ARPIN, ARRDC3, ARSD, ASAP3, ASB9, ASCL1, ATOSB, ATP13A4, ATP2A3, ATP2C2, ATP6AP1, ATP6V0A4, ATP6V0E2, ATP7A, ATP8A1, ATP8B2, ATP9A, ATXN7L3B, AVIL, AVPI1, AXIN2, B3GALT4, B3GNT5, B4GAT1, BAD, BAHCC1, BAIAP3, BAK1, BAMBI, BASP1, BBC3, BBS9, BCAM, BCAS1, BCAS3, BCL2L1, BCL9L, BCORL1, BLNK, BMF, BMP7, BNIPL, BORCS6, BRI3, BRINP3, BST2, BTBD2, BTG1, BTG2, C11orf68, C11orf71, C15orf62, C1orf115, C1orf21, CA11, CA5B, CAB39, CAB39L, CABLES1, CACFD1, CACNA1B, CACNA1C, CACNB4, CACNG6, CADM2, CADM4, CALCOCO1, CALCRL, CAMK1D, CAMK2B, CAMK2N1, CAPG, CAPN13, CAPN5, CAPS, CARD14, CARNS1, CASKIN1, CASP9, CATSPERB, CBLB, CBLN3, CBX6, CBX8, CCDC102A, CCDC106, CCDC120, CCDC154, CCDC159, CCDC180, CCDC183, CCDC24, CCDC68, CCDC9B, CCN3, CCNG2, CCS, CD22, CD24, CD302, CD55, CDH11, CDH12, CDH18, CDIP1, CDK20, CDK6, CDKL5, CDKN1C, CDKN2B, CDKN2D, CDPF1, CDYL2, CEACAM5, CEMP1, CERCAM, CERK, CERS4, CES4A, CFAP206, CFAP410, CFAP92, CGN, CHMP6, CHRD, CHST3, CIRBP, CKB, CLCN7, CLDN3, CLDN4, CLDN9, CLEC18A, CLEC3A, CLIC3, CLIP4, CLSTN3, CNIH3, CNN2, COBLL1, COL28A1, COL2A1, COL3A1, COL4A2, COL4A5, COL7A1, COL9A2, COLEC10, COMT, COPZ2, CPA6, CPAMD8, CPEB1, CPEB2, CPLANE2, CPNE4, CRABP2, CRACDL, CRACR2B, CRB3, CREB3L1, CREB3L2, CREBRF, CRIP1, CRIP2, CRISP3, CRY2, CRYBG1, CRYBG2, CSTA, CTDSP1, CTDSP2, CTIF, CTNNA3, CTNND2, CTSF, CTSZ, CUL7, CXCL17, CYB561, CYB5D2, CYFIP2, CYP1A1, CYP2J2, CYP4B1, CYP4F12, CYP4F3, CYP4F8, CYP4V2, CYSRT1, CYTH3, DAAM2, DAPK1, DAPK3, DBN1, DBP, DCST2, DDIT4, DDR1, DENND11, DENND6B, DGCR6L, DGLUCY, DIPK2A, DLX2, DMRTA1, DMTN, DNAJB2, DNAJC4, DNAL4, DNPH1, DOCK10, DPF3, DPM3, DPP7, DRAM1, DRC3, DRD1, DTX3, DTX3L, DTX4, DUSP10, DUSP19, DUSP4, DYRK1B, ECH1, EDARADD, EFCAB13, EFCC1, EFEMP1, EFHD1, EFNA1, EFNA2, EFNA5, EFNB2, EHBP1L1, EHD3, EMCN, EMID1, EML2, ENC1, ENO3, ENTPD1, EPAS1, EPB41L5, EPHA3, EPHA6, EPHB2, EPHX2, EPN3, ERBB2, ERC2, ERF, ERFL, ERO1B, ESRRG, EVPLL, FAAH2, FAM107B, FAM110B, FAM110C, FAM114A1, FAM13A, FAM149A, FAM162A, FAM171A2, FAM171B, FAM174A, FAM174B, FAM20C, FAM229A, FAM241B, FAM43A, FAM53B, FAM78A, FASN, FASTK, FAT4, FBLIM1, FBN1, FBP1, FBXL14, FBXL15, FBXL18, FBXO2, FBXO32, FBXO44, FGF12, FGF13, FHIT, FKBP10, FKBP8, FLACC1, FN3K, FNDC10, FOXN3, FOXO4, FRAS1, FRAT1, FRY, FSCN2, FSIP2, FSTL3, FSTL4, FSTL5, FTCD, FTL, FUCA1, FURIN, FUT9, FUZ, FZD2, FZD4, FZD8, GAA, GABARAPL1, GALNT13, GALNTL6, GAMT, GAS2L1, GATA2, GATA6, GBP2, GCHFR, GCNT1, GCNT4, GDPD3, GET4, GGT7, GHDC, GHR, GIPC1, GLDN, GLI4, GLIS2, GLMP, GLTP, GLUD2, GNE, GNG13, GNS, GOLGA7B, GOLT1A, GPATCH2, GPER1, GPNMB, GPR161, GPR37, GPR39, GPRC5C, GPRIN3, GPX3, GRAMD1A, GRAMD2B, GRAMD4, GRB14, GRB7, GRHL3, GRID1, GRID2IP, GRIK2, GRM4, GRN, GSAP, GSTA1, GULP1, GYG2, H2AC25, H2AC6, HAGHL, HBP1, HCAR1, HDAC5, HEATR5A, HELZ2, HEXD, HEXIM1, HEXIM2, HEY1, HHEX, HHIPL1, HIC2, HID1, HILPDA, HIVEP3, HLA-DMA, HMGCLL1, HOXA5, HPS6, HS1BP3, HS6ST2, HS6ST3, HSD17B1, HSD17B11, HSD17B13, HSD3B7, HSF4, HSPG2, HTR1F, HTRA1, ID1, ID2, ID3, ID4, IER3, IFFO2, IFI6, IFNGR2, IFT140, IFT172, IGDCC3, IGFBP3, IGFBP5, IGFBPL1, IGSF9, IKZF2, IL11RA, IL15, IL17RC, IL1R1, ILDR1, INHBB, IQSEC2, IRF2, IRF6, ITGA3, ITGB4, ITGB6, ITGB7, JOSD2, JPH3, JUNB, KCNC3, KCND1, KCNH2, KCNH3, KCNIP2, KCNIP3, KCNJ3, KDM6B, KHNYN, KIAA0513, KIF1A, KIFC3, KITLG, KLC3, KLC4, KLF12, KLF5, KLHDC8B, KLHDC9, KLHL24, KLHL35, KLRG2, KMT5C, KRABD2, KYNU, L1CAM, LACTB, LAMB1, LAMB2, LARGE2, LDHD, LDOC1, LHFPL2, LHPP, LIMA1, LIN7A, LIPH, LMCD1, LMNTD2, LMO3, LMTK3, LPIN3, LRATD1, LRFN5, LRGUK, LRP12, LRP5, LRRC10B, LRRC26, LRRC56, LRRC61, LRRC75B, LRTOMT, LSS, LTBP2, LTBP3, LUZP2, LYPD3, LYPD6B, LYRM9, MAB21L4, MAF, MAGED1, MAGED2, MAL2, MALRD1, MAML2, MAP2, MAP2K6, MAP3K10, MAP3K12, MAP6, MAP7D1, MAPK10, MAPK11, MAPK12, MAPK15, MAPK3, MAPK8IP1, MAPK8IP2, MAPRE2, MARCHF8, MARK1, MARVELD1, MATCAP1, MB, MBNL2, MC1R, MCRIP1, MEF2D, MEGF8, METRN, METRNL, METTL25, MIB2, MID1IP1, MID2, MIMS2, MIPEP, MISP, MKNK2, MME, MMEL1, MMP11, MMP15, MMP16, MNT, MOB3A, MORN4, MOSPD3, MPZL2, MRAS, MRPL41, MSRB2, MST1, MTCL1, MTFR1L, MTHFR, MUC20, MVP, MXD4, MYH14, MYO15B, MYO1B, MYO6, MYORG, N4BP3, NACC2, NAPRT, NAPSA, NAT14, NATD1, NAV3, NBEA, NCALD, NCDN, NCKAP5L, NCOA3, NDST1, NECTIN3, NECTIN4, NEIL1, NEK8, NELL2, NEU1, NEURL1, NEXMIF, NFASC, NFATC4, NFIX, NGEF, NHSL2, NHSL3, NIBAN2, NIPSNAP1, NLRC5, NME4, NOL3, NOP53, NOTCH3, NOX5, NPHP3, NPNT, NR1H2, NR3C1, NRK, NRP2, NRSN2, NTN4, NTN5, NUAK1, NUDT14, NUDT16, NUDT18, NUDT4, NUDT7, NXN, NXPE3, NXPH1, NYAP2, NYNRIN, OAS1, OBSCN, OCEL1, OGFR, OLFM2, OPLAH, OPRL1, OPTN, ORAI3, ORMDL3, OSR2, P2RX2, P2RY6, PACSIN1, PACSIN3, PAIP2B, PAK6, PALM, PALM2AKAP2, PALM3, PANX2, PAQR6, PAQR7, PARD3B, PARD6A, PARP3, PARP8, PATL2, PAX5, PBLD, PBXIP1, PCBP4, PCDH1, PCDH10, PCDH7, PCDH9, PCDHA12, PCSK2, PCSK4, PDE1A, PDE3B, PDE4D, PDGFA, PDGFC, PDK2, PDZD2, PEPD, PEX11G, PFKM, PGAP3, PGM1, PGM5, PHC1, PHLDA3, PHYH, PIK3C2B, PIK3IP1, PIK3R3, PINK1, PITPNM1, PITPNM3, PKD1L2, PKIG, PKN1, PLA2G10, PLA2G4C, PLA2R1, PLCH1, PLD3, PLEC, PLEKHA2, PLEKHB1, PLEKHD1, PLEKHM3, PLEKHN1, PLIN2, PLK2, PLLP, PLPP2, PLPPR2, PLXDC2, PLXNA4, PLXNB2, PLXNB3, PMP22, PNPLA6, PNPLA7, PNRC1, POF1B, POLRMT, POTEJ, POU2F3, PPARA, PPFIA2, PPFIBP1, PPFIBP2, PPOX, PPP1R37, PPP1R9A, PPP2R5B, PRDX5, PRELID3A, PRKCZ, PROM2, PRR7, PRRT1B, PRRT2, PRRT3, PRSS22, PRSS8, PRX, PRXL2B, PSAP, PSCA, PSD, PSD3, PSD4, PSKH1, PTK6, PTMS, PTOV1, PTP4A3, PTPN13, PTPN14, PTPRF, PTPRJ, PTPRN2, PTPRQ, PTPRU, PUS10, PWWP2B, PXN, PXYLP1, QPRT, RAB20, RAB26, RAB27B, RAB29, RAB3A, RAB3D, RAB3IL1, RAB40B, RABAC1, RAP1GAP, RAP1GAP2, RAPGEF3, RARG, RASA4, RASAL1, RASD1, RASSF2, RASSF5, RBBP8NL, RBKS, RBL2, RBMS2, RCAN3, RENBP, RETREG1, RFNG, RGCC, RGS16, RGS6, RGS9BP, RHBDL1, RHBG, RHCG, RHOB, RHOC, RHOQ, RILPL2, RIMKLA, RIN2, RIPK4, RND3, RNF144B, RNF152, RNF207, RNF208, RNF224, RNF43, ROBO1, ROGDI, RORC, RPRM, RPS6KA5, RRAGD, RSPH1, RTL5, RTL8C, RUNDC3B, RUNX1T1, RWDD2A, RXRA, RYR1, S100A16, S1PR3, SACK1A, SACK1B, SACK1E, SALL2, SALL4, SAMD11, SAMD13, SAT1, SCARF1, SCARF2, SCART1, SCNN1A, SCRN2, SELENBP1, SELENOP, SEMA3E, SEMA4C, SEMA5A, SEMA6D, SEMA7A, SENP8, SEPSECS, SERHL2, SERPINB1, SERTAD3, SESN3, SEZ6L2, SGPP2, SGSM1, SGSM2, SH2B1, SH2D4A, SH3BP4, SH3GL1, SH3GLB2, SH3TC2, SHANK2, SHC2, SHISA5, SHISA9, SHROOM2, SIM1, SIM2, SIX1, SLC11A2, SLC12A1, SLC12A5, SLC16A2, SLC16A3, SLC16A5, SLC16A7, SLC17A5, SLC22A17, SLC25A22, SLC25A23, SLC25A45, SLC26A11, SLC29A3, SLC2A10, SLC2A11, SLC2A6, SLC34A3, SLC35C1, SLC37A2, SLC38A7, SLC39A13, SLC43A2, SLC66A2, SLC6A14, SLC6A16, SLC6A8, SLC75A1, SLC9A1, SLC9A4, SLC9A7, SLCO4C1, SLIT1, SLITRK1, SLITRK5, SMAD6, SMAD7, SMARCD3, SMIM10L2A, SMIM3, SMIM5, SMPD1, SNN, SNORC, SNX12, SNX8, SOCS3, SORBS3, SORCS1, SORL1, SOWAHB, SOX12, SOX2, SOX6, SP6, SPACA6, SPART, SPATA17, SPATA2L, SPATC1L, SPHK2, SPINT1, SPIRE2, SPMIP5, SPPL2B, SPRN, SPRY1, SPTBN2, SPTLC3, SQOR, SQSTM1, SRCIN1, SREBF1, SSBP2, SSH3, SSPN, ST3GAL1, ST6GAL1, ST8SIA4, STAP2, STKLD1, STON1, STX10, SUMF1, SUOX, SUPT4H1, SWSAP1, SYDE2, SYN3, SYNE4, SYNGAP1, SYNGR1, SYNGR3, SYNJ2BP, SYNPO, SYT1, TACSTD2, TAGLN, TAP1, TBC1D25, TBX3, TBX4, TBX6, TC2N, TCAF2, TCEA3, TCF7L1, TCP11L2, TEF, TENM3, TENM4, TESK2, TEX14, TFDP2, TFPI, TGFB3, TGFBR2, THAP8, THBS3, THEM6, THNSL2, THRA, TIGD5, TIMP2, TIMP3, TINAGL1, TK2, TLE1, TLE2, TM7SF2, TMBIM1, TMC4, TMC6, TMCO4, TMED1, TMEM121, TMEM125, TMEM129, TMEM132A, TMEM132B, TMEM135, TMEM140, TMEM150A, TMEM150C, TMEM184A, TMEM205, TMEM25, TMEM263, TMEM37, TMEM45B, TMEM53, TMEM54, TMEM63C, TMEM88, TMEM8B, TMEM9, TMEM94, TMPRSS13, TMPRSS4, TMT1A, TMTC2, TNFRSF11B, TNRC18, TNS1, TNS2, TNS3, TOB2, TOM1L2, TP53INP1, TPK1, TRAPPC6A, TRERF1, TRIB1, TRIB2, TRIM2, TRIM29, TRIM41, TRIM5, TRIP10, TRIQK, TRPM6, TSC22D4, TSKU, TSNARE1, TSPAN1, TSPAN12, TSPAN4, TSPAN9, TSPEAR, TSPYL1, TSPYL2, TSR3, TTC34, TTC39B, TTC9, TXNIP, TYRP1, UAP1L1, UBA5, UBE2QL1, UBTD1, UBXN6, UNC13D, UNC5C, UPK1A, UPK2, UPK3B, UROD, VAMP5, VAT1, VAT1L, VEGFB, VEGFC, VILL, VIPR2, VLDLR, VMA22, VPS9D1, VWA1, VWA7, WBP1, WBP2, WNT11, WNT2B, WNT7B, WNT9A, WTIP, XG, YIPF2, YPEL2, YPEL3, ZBTB10, ZBTB12, ZBTB22, ZBTB37, ZBTB42, ZBTB45, ZBTB46, ZDHHC11, ZDHHC7, ZDHHC8, ZFHX2, ZHX2, ZIC3, ZNF362, ZNF428, ZNF444, ZNF467, ZNF469, ZNF503, ZNF524, ZNF580, ZNF628, ZNF704, ZNF750, ZNF804A, ZNF827, ZNF862, ZSCAN18, ZSCAN30, ZSWIM4, ZXDA
Column: 41419_2025_7423_MOESM9_ESM.xlsx-Genes_downregulated_by_E2-Gene_Name

Paper: PMC11807188 (part 3 of 4)
